Paper: PMC3975116
Source: Rummagene, which extracts columns of genes from supplementary tables. Genes are given as human symbols even where the study used another organism, and not in the table's order.

Column: fncel-08-00100.nxml--Marker
Caption: We will discuss these issues in the following sections. In Table **1**  Cellular origins of extracellular vesicles (EVs) in multiple sclerosis researchCD31+/CD42−CD51CD54CD106CD62ECD146CD61CD41CD45CD14GFAPSNAP-25MBPIB4CD63AnV
Genes (13): MBP ICAM1 MCAM CD63 VCAM1 GFAP ITGA2B CD14 ITGB3 PTPRC SNAP25 SELE ITGAV
